Paper: PMC5855129
Source: Rummagene, which extracts columns of genes from supplementary tables. Genes are given as human symbols even where the study used another organism, and not in the table's order.

Column: sensors-18-00564.nxml--Films
Caption: in Section 2.3. Five films (F1–F5) with variable weight ratios of HEMA and AM (**Table 1**)  Compositions of sensing hydrogel films of F1–F9 and their sensitivityF1F2F3F4F5F6F7F8F9
Genes (7): ATP5PF, F2, F3, F5, F7, F8, F9
